Paper: PMC6838331
Gene lists read by software from the paper's tables and supplementary files (Rummagene). Names were converted to human gene symbols, whatever the organism studied; row order is not kept.

Column: 41467_2019_12960_MOESM5_ESM.xls-Table_S3-Supplementary_Data_3
Caption: To study the impacts of methylated K4**3**  Supplementary Data 3
Genes (121): LTC4S, ZDHHC11, AHNAK, TNS4, CYTH4, LGALS1, AZIN2, NOXRED1, PCDHGB7, SERPINE1, ALCAM, ABCC11, IGF2BP2, DRC1, RAP1GAP2, CRYGN, NTSR1, GARNL3, SARDH, DLX4, MYOF, KIRREL3, CCDC13, ABLIM2, VSIR, GNRH2, TMPRSS13, LSP1, CRACDL, USH1G, MDGA1, CDH13, C20orf203, PCDHGA1, KRTAP5-9, CD200R1L, TNXB, TNF, KCNN1, EPX, SLC14A1, TMIE, SLC37A2, SNTG2, MYO3B, PCDHGA2, LRRIQ4, ARHGEF40, HCN2, GLIPR2, RORC, MGAT2, ANK2, NANOS3, UPP2, TGFA, PHOSPHO1, CIROZ, ABTB3, GALNT9, DIP2B, C11orf21, BAALC, FBP1, SIGLECL1, RASAL1, TGM5, STXBP5L, RASGRP4, CAPRIN2, SLC24A3, ADTRP, BCDIN3D, IQSEC3, HSF2BP, P2RX1, SELPLG, SLC16A6, ITGB7, TSPAN16, NTNG2, PJVK, MPEG1, TSPAN32, GRAP2, CD200R1, ODAD1, RASAL2, JPH3, SEMA5B, PDE9A, ERAS, OLIG1, UMODL1, TRAF1, MYO1A, NLGN3, GPR183, RHBDL3, PRAM1, PTK6, CATSPER1, TMTC2, KRTAP16-1, MCF2L, MGAT5B, SARM1, TMPRSS9, SERINC2, CCDC183, SH3TC1, ODAD4, GUCA1B, HCK, FPGT-TNNI3K, PTGDR2, LGR6, KCND3, LMTK3, HEXIM2, PTH2R

Column: 41467_2019_12960_MOESM4_ESM.xls-Table_S2-Supplementary_Data_2
Caption: with binding sites for AML1-ETO and methylated K43 or acetylated K43-AML1-ETO. These experiments identified **2**  Supplementary Data 2
Genes (149): HCK, ACVR1, ABLIM2, TRPC1, C20orf203, SP110, IGFBP2, ODAD1, BCDIN3D, MGAT5B, CCDC183, TMPRSS9, HEXIM2, GUCA1B, ITGB7, LTC4S, PCDHGA1, TNS4, UMODL1, GPR183, RASGRP4, CD200R1L, OLIG1, TRAF1, CSTA, KCNN1, GABRB1, SPEG, IGF2BP2, ARHGEF40, ATP1A4, EPX, NLGN3, CDH13, SYNE1, ABCB6, PJVK, MAGI1, GARNL3, DIP2B, GNRH2, LSP1, ALCAM, TSPAN16, BMERB1, SELPLG, LMTK3, PHOSPHO1, SIGLECL1, RASAL2, MYOF, AZIN2, DRC1, PDE9A, NTNG2, ROBO1, UPP2, ADTRP, ZDHHC11, CACNA2D3, SLC24A3, CTPS2, BAALC, KRTAP5-9, GRAP2, RHBDL3, USH1G, ABCC11, NANOS3, SLC14A1, MDGA1, CIROZ, ATP2B3, TGM5, PCDHGA2, TMPRSS13, HSF2BP, ANK2, NOXRED1, DLX4, RASAL1, CCDC13, MAGIX, SERPINE1, SLC37A2, AHNAK, MPEG1, CAPRIN2, SARM1, HCN2, PTX3, NDFIP2, KRTAP16-1, PCDHGB7, SH3TC1, FBP1, KIRREL3, P2RX1, SLC16A6, ABTB3, PTK6, VSIR, MGAT2, LGR6, MYO1A, CATSPER1, ADAMTS19, NHEJ1, SERINC2, CRYGN, TNF, TGFA, C11orf21, RORC, GLIPR2, PRAM1, SLFN13, HPX, TMIE, SNTG2, PTH2R, CYTH4, ERAS, ODAD4, IQSEC3, JPH3, MYO3B, MCF2L, CHPF, TMTC2, MGP, SEMA5B, GPR35, LRRIQ4, LGALS1, PTGDR2, NTSR1, RAP1GAP2, TNXB, STXBP5L, FPGT-TNNI3K, GALNT9, CRACDL, NUDT7, SARDH, CD200R1, ACKR3, KCND3, TSPAN32

Column: 41467_2019_12960_MOESM6_ESM.xls-Table_S4-Supplementary_Data_4
Caption: To study the impacts of methylated K**4**  Supplementary Data 4
Genes (162): TLNRD1, HDAC9, CRYBG3, UHRF1, DBNDD2, IL4I1, ZGLP1, MMP25, FAM81A, KDR, CPM, ID1, WIF1, BICC1, SOX13, LEF1, SCUBE1, NEK10, ST14, C2, MYBL2, SPHK1, ACOXL, ZFR2, SHE, CD34, OTOF, MAN1C1, SLC16A2, TG, SIGLEC9, LASP1NB, CLEC3B, HLA-DMA, CDC42EP1, SGSH, GASK1A, UST, RTN1, SLC43A2, ID3, TNFSF9, GREB1L, KCTD12, CFAP92, SEL1L3, COPZ2, IFI6, TENT5B, HPSE, ILDR2, IL2RA, CSF1, XPNPEP2, ETV5, TGM2, DPF3, PDE2A, RBM20, BATF3, PHLDA2, FAM171A1, PELI1, C5AR1, AFF3, TP53I11, IL1A, SPSB4, CSRP2, ECE1, C20orf204, CACNB1, LHX6, PLA2G4D, MDFI, PTK2, CROCC, HEG1, LOXHD1, SETBP1, GAS2L2, FGF6, CREB3L1, ANO9, HHLA2, TMEM121, AUTS2, JCAD, DGKH, CD247, TMEM150C, ZHX2, PIMREG, DSCC1, UNC13A, ANKRD35, COLQ, HLA-DMB, SAMD5, CKB, NCS1, MVB12B, GMPR, CCR2, EFCC1, PRDM12, DACH1, TAL1, SLC28A3, CASKIN2, PPP1R16B, BLNK, CTSH, MNS1, ANTXR1, RFLNA, IGSF9, MYORG, ATXN1, PRKAR2B, TPSAB1, SLC38A3, TMEM92, DCLK2, CAVIN1, CORO6, SLCO2A1, FRMD3, MYRIP, HDC, MET, CPA5, RD3, PSD3, CA12, SH3BP5, EHD2, CLEC5A, DLX2, RBM47, SMOX, MAOB, TNFRSF8, IHO1, TRIM47, SLC22A16, IKZF3, GPR84, TUBB4A, SCN1B, CYP51A1, CIB2, HAPLN3, EPHA2, STK32B, DRAM1, RNF175, HK3, GRAMD1C, ADCY6, RSPH1, TFEB

Column: 41467_2019_12960_MOESM3_ESM.xls-Table_S1-Supplementary_Data_1
Caption: impacts of methylated K43 on global gene expression, and to correlate these changes with AML**1**  Supplementary Data 1
Genes (192): LASP1NB, AUTS2, E2F2, TNFRSF8, ACOXL, AFF3, GGH, MNS1, HEG1, TMEM92, FAM171A1, HHLA2, SLC10A4, MAOB, ID1, NMB, RTN1, SPSB4, HLA-DMA, DCLK2, HPSE, STAB1, CPM, GPR84, MYORG, SELP, SLCO2A1, GLRB, CYP51A1, IHO1, NEK10, CD247, UST, GASK1A, F12, ATXN1, CD34, RBM47, WIF1, CORO6, SLC22A16, TGM2, MMP25, BATF3, TFEB, PFKFB2, CKB, PPP1R16B, PLA2G4D, MET, SMOX, CLEC3B, C5AR1, CIB3, ADCY6, SOX13, PRKAR2B, TRIM47, SAMD5, CDC42EP1, ETV5, EPHA2, CREB3L1, COPZ2, CTSH, SIGLEC6, CIB2, HLA-DMB, MCIDAS, ID3, FRMD3, CDKL4, DACH1, ANKRD45, CRYBG3, IL1A, RD3, GAS2L2, TG, ZGLP1, TUBB4A, EPAS1, CAVIN1, ZFR2, PDE2A, PSD3, RNASE3, OTOF, SNTB2, ANTXR1, DGKH, FAM81A, LOXHD1, EHD2, SH3BP5, MYRIP, ANKRD35, TNFSF9, CROCC, HAPLN3, SLC28A3, GRAMD1C, PHLDA2, SLC16A2, UNC13A, TMEM150C, DRAM1, SGSH, ANO9, MVB12B, SAMD14, GMPR, PELI1, KDR, CFAP92, RBM20, SETBP1, FOLR2, KCTD12, EFCC1, FGF6, HDAC9, PBK, C20orf204, COLQ, RNF175, ILDR2, IKZF3, IFI6, LEF1, SIGLEC9, ECM1, XPNPEP2, IL4I1, CSRP2, LGALSL, TENT5B, TLNRD1, PIMREG, HK3, SLC43A2, TP53I11, CPA5, SLC2A6, ZHX2, TAL1, RSPH1, CSF1, DHCR24, SPHK1, TPSAB1, IL2RA, SEL1L3, DPF3, STK32B, DLX2, BICC1, HDC, CACNB1, MDFI, GREB1L, CA12, SHE, ECE1, SLC38A3, SCN1B, NCS1, LHX6, MYBL2, UHRF1, IGSF9, DBNDD2, MS4A3, CLEC5A, MCEMP1, ST14, PTK2, SERPING1, PRDM12, DSCC1, CASKIN2, TMEM121, HEMGN, JCAD, C2, MAN1C1, CCR2, RFLNA, BLNK, CCDC116, SCUBE1, CPA3
